Paper: PMC10937836
Gene lists read by software from the paper's tables and supplementary files (Rummagene). Names were converted to human gene symbols, whatever the organism studied; row order is not kept.

Column: mmc1.pdf-4-ABH1
Genes (27): ADARB1, ADAT2, ADAT3, ALKBH3, ALKBH4, ALKBH5, ALKBH8, APOBEC1, APOBEC3A, BCDIN3D, CDKAL1, CMTR1, CMTR2, CTU1, DCPS, DDX21, DIMT1, DKC1, DUS2, ELP1, ELP3, FBL, FTO, FTSJ1, GON7, MEPCE, TRDMT1

Column: mmc1.pdf-4-HCM1
Genes (26): HNRNPA2B1, HSD17B10, ISCU, LAGE3, LARP7, METTL1, METTL14, METTL15, METTL16, METTL2B, METTL3, METTL4, METTL5, METTL6, METTL8, MOCS3, MRM1, MRM2, MRM3, NAT10, NFS1, NOP56, NOP58, NPM1, SNU13, TRIT1

Column: mmc1.pdf-4-NSUN2
Genes (25): MRM3, NSUN3, NSUN4, NSUN6, NUDT12, NUDT16, NUDT3, OSGEP, PCIF1, PUS1, PUS10, PUS3, PUS7, QTRT2, RPUSD3, RPUSD4, TCOF1, TFB1M, TGS1, THG1L, THUMPD1, TLE5, TP53RK, TPRKB, TRMT1

Column: mmc1.pdf-4-TRM112
Genes (26): BUD23, NSUN2, TRMO, TRMT10A, TRMT10B, TRMT10C, TRMT2A, TRMT2B, TRMT5, TRMT6, TRMT61A, TRMT61B, TRMU, TRUB1, TRUB2, TYW2, TYW5, URM1, VIRMA, WDR4, WTAP, YBX1, YTHDC2, YTHDF1, YTHDF2, YTHDF3
